Paper: PMC7343349
Source: Rummagene, which extracts columns of genes from supplementary tables. Genes are given as human symbols even where the study used another organism, and not in the table's order.

Column: pntd.0008107.s007.docx-0-Animal_and_Lymph_nodes
Caption: and S5 Figs. However, acute lymphadenopathy was observed in several AGMs (Table 4 and **S6 Fig**)  African green monkeys with observed acute lymphadenopathy.(DOCX)  Click here for additional data file
Genes (5): CD79B, IGLL1, LRRC8A, PGM3, PIK3R1
